Paper: PMC4860695
Gene lists read by software from the paper's tables and supplementary files (Rummagene). Names were converted to human gene symbols, whatever the organism studied; row order is not kept.

Column: evw063.nxml--Unnamed_0
Caption: Tajima’s D values and no skews between the nonsynonymous and synonymous sites were observed (**table 3**)  Tajima’s D Value of the Northern Lineage in Each Region of MitogenomeND1ND2COICOIIATP8ATP6COIIIND3ND4ND4LND5ND6CytB12S rRNA16S rRNAControl regiontRNAs
Genes (12): MT-ATP6 MT-ATP8 MT-CO1 MT-CO2 MT-CO3 MT-ND1 MT-ND2 MT-ND3 MT-ND4 MT-ND4L MT-ND5 MT-ND6
